Paper: PMC13678863
Gene lists read by software from the paper's tables and supplementary files (Rummagene). Names were converted to human gene symbols, whatever the organism studied; row order is not kept.

Column: IID3-14-e70562-s001.xlsx-Supplementary_Table_1-Supplementary_Table_1_Cell_adhesion_molecule-related_genes
Genes (1513): AATF, ABCA12, ABI3BP, ABL1, ABL2, ACAN, ACER2, ACHE, ACKR3, ACTB, ACTG1, ACTL6A, ACTL6B, ACTN1, ACTN2, ACTN3, ACTN4, ACVR1, ACVRL1, ADA, ADAM10, ADAM12, ADAM15, ADAM17, ADAM18, ADAM19, ADAM2, ADAM22, ADAM23, ADAM32, ADAM8, ADAM9, ADAMDEC1, ADAMTS12, ADAMTS13, ADAMTS18, ADAMTS9, ADD2, ADGRB1, ADGRE1, ADGRE2, ADGRE5, ADGRG1, ADGRL1, ADGRL3, ADGRV1, ADIPOQ, ADORA2A, ADTRP, AFDN, AGER, AGGF1, AGR2, AIF1, AJAP1, AJUBA, AKIP1, AKNA, AKT1, ALCAM, ALOX12, ALOX15, ALOX5, AMBN, AMBP, AMBRA1, AMELX, AMIGO1, AMIGO2, AMIGO3, AMTN, ANGPT1, ANGPT2, ANGPTL3, ANK3, ANOS1, ANTXR1, ANXA1, ANXA2, ANXA9, AOC3, AP1AR, AP3B1, AP3D1, APBA1, APBB1IP, APC, APLP1, APOA1, APOA4, APOD, APP, ARF6, ARG1, ARG2, ARHGAP5, ARHGAP6, ARHGDIG, ARHGEF7, ARID1A, ARID1B, ARID2, ARL2, ARPC2, ARVCF, ASCL2, ASS1, ASTL, ASTN1, ASTN2, ATM, ATP1B1, ATP1B2, ATP2A2, ATP2C1, ATP4B, ATP5F1B, ATXN3, AXL, AZGP1, AZU1, B2M, B4GALNT2, B4GALT1, BAD, BAG4, BAIAP2, BAIAP2L1, BCAM, BCAN, BCAR1, BCL10, BCL2, BCL2L11, BCL6, BCR, BGLAP, BHLHA15, BLOC1S4, BMI1, BMP10, BMP2, BMP4, BMP5, BMP6, BMP7, BMX, BOC, BRAF, BRD2, BRD4, BRD7, BST1, BTN2A2, C1QBP, C1QTNF1, C2CD4A, C2CD4B, CADM1, CADM2, CADM3, CADM4, CALR, CAMSAP3, CARD11, CARMIL1, CASK, CASP3, CASS4, CAV1, CBFB, CBLB, CBLL1, CBLL2, CBLN1, CCDC80, CCDC88B, CCL11, CCL19, CCL2, CCL21, CCL25, CCL28, CCL4, CCL5, CCN1, CCN2, CCN3, CCN4, CCN5, CCN6, CCR1, CCR2, CCR3, CCR7, CCR8, CD151, CD160, CD164, CD177, CD1D, CD2, CD200, CD200R1, CD209, CD22, CD226, CD24, CD27, CD274, CD276, CD28, CD2AP, CD300A, CD33, CD34, CD36, CD3E, CD4, CD40LG, CD44, CD46, CD47, CD5, CD55, CD58, CD6, CD63, CD70, CD72, CD74, CD80, CD81, CD83, CD84, CD86, CD9, CD93, CD96, CD99, CD99L2, CDC42, CDC42EP1, CDH1, CDH10, CDH11, CDH12, CDH13, CDH15, CDH16, CDH17, CDH18, CDH19, CDH2, CDH20, CDH22, CDH23, CDH24, CDH26, CDH3, CDH4, CDH5, CDH6, CDH7, CDH8, CDH9, CDHR1, CDHR2, CDHR3, CDHR4, CDHR5, CDK5, CDK5R1, CDK6, CDKN2A, CDON, CDSN, CEACAM1, CEACAM19, CEACAM5, CEACAM6, CEACAM8, CEBPB, CELA2A, CELSR1, CELSR2, CELSR3, CERCAM, CFDP1, CGREF1, CHL1, CHRD, CHST10, CHST2, CHST4, CIB1, CIROP, CITED2, CLASP1, CLASP2, CLCA2, CLDN1, CLDN10, CLDN11, CLDN12, CLDN14, CLDN15, CLDN16, CLDN17, CLDN18, CLDN19, CLDN2, CLDN20, CLDN22, CLDN23, CLDN24, CLDN25, CLDN3, CLDN34, CLDN4, CLDN5, CLDN6, CLDN7, CLDN8, CLDN9, CLEC4A, CLEC4G, CLEC4M, CLECL1, CLIC1, CLSTN1, CLSTN2, CLSTN3, CNN3, CNTN1, CNTN2, CNTN3, CNTN4, CNTN5, CNTN6, CNTNAP1, CNTNAP2, CNTNAP3, CNTNAP3B, CNTNAP4, CNTNAP5, COL12A1, COL13A1, COL14A1, COL15A1, COL16A1, COL17A1, COL18A1, COL19A1, COL1A1, COL26A1, COL28A1, COL3A1, COL4A3, COL4A6, COL5A1, COL5A3, COL6A1, COL6A2, COL6A3, COL6A5, COL6A6, COL7A1, COL8A1, COL8A2, COMP, CORO1A, CORO1C, CORO2B, CPLANE2, CR1, CRB1, CRB2, CRK, CRKL, CRNN, CRTAM, CSF1, CSF3R, CSK, CSPG5, CSRP1, CSTA, CTLA4, CTNNA1, CTNNA2, CTNNA3, CTNNAL1, CTNNB1, CTNND1, CTNND2, CTSG, CTTN, CUZD1, CX3CL1, CX3CR1, CXADR, CXCL12, CXCL13, CXCL8, CXCR3, CXCR4, CYFIP2, CYLD, CYP1B1, CYRIB, CYTH1, CYTH3, CYTIP, DAB1, DAB2, DACT2, DAG1, DAPK3, DAPL1, DCC, DCHS1, DCHS2, DDR1, DDR2, DEFB118, DENND6A, DGCR2, DGCR6, DHPS, DISC1, DLC1, DLG1, DLG2, DLG3, DLG4, DLG5, DLL1, DMP1, DMTN, DNAJA3, DNAJB6, DOCK1, DOCK5, DOCK8, DPP4, DPT, DSC1, DSC2, DSC3, DSCAM, DSCAML1, DSG1, DSG2, DSG3, DSG4, DSP, DST, DTX1, DUSP1, DUSP10, DUSP22, DUSP26, DUSP3, EBI3, ECM2, EDA, EDIL3, EFEMP2, EFNA1, EFNA5, EFNB1, EFNB2, EFNB3, EFS, EGFL6, EGFL7, EGFLAM, EGFR, EGR3, ELANE, EMB, EMILIN1, EMILIN2, EMP2, ENG, ENTPD1, EP300, EPB41L4B, EPB41L5, EPCAM, EPDR1, EPHA1, EPHA2, EPHA3, EPHA4, EPHA7, EPHA8, EPHB1, EPHB2, EPHB3, EPHB4, EPO, ERBB2, ERBB3, ERBIN, ESAM, ETS1, EXT1, EZR, F11R, F2RL3, FADD, FAF1, FAM107A, FAP, FARP2, FAT1, FAT2, FAT3, FAT4, FBLIM1, FBLN1, FBLN2, FBLN5, FBLN7, FBN1, FBXO38, FCHO1, FER, FERMT1, FERMT2, FERMT3, FES, FEZ1, FGA, FGB, FGFRL1, FGG, FGL1, FGL2, FIBP, FLG2, FLNA, FLOT1, FLOT2, FLRT1, FLRT2, FLRT3, FMN1, FN1, FNDC3A, FOLR1, FOLR2, FOLR3, FOXA1, FOXA2, FOXC2, FOXF1, FOXJ1, FOXO3, FOXP3, FPR2, FREM1, FREM2, FREM3, FRMD5, FSTL3, FUT1, FUT2, FUT3, FUT4, FUT7, FUT9, FXYD5, FYB2, FYN, FZD4, FZD7, GAS6, GATA1, GATA3, GATA5, GBP1, GCNT1, GCNT2, GFUS, GLDN, GLI2, GLI3, GLMN, GNAS, GOLPH3, GP1BA, GP1BB, GP5, GP6, GP9, GPAM, GPC4, GPM6B, GPNMB, GPR4, GREM1, GRHL2, GRID2, GSK3B, GTPBP4, HABP2, HAPLN1, HAPLN2, HAPLN3, HAPLN4, HAS1, HAS2, HAVCR2, HBB, HCK, HEPACAM, HES1, HES5, HFE, HHLA2, HLA-A, HLA-DMA, HLA-DMB, HLA-DOA, HLA-DOB, HLA-DPA1, HLA-DPB1, HLA-DQA1, HLA-DQA2, HLA-DQB1, HLA-DQB2, HLA-DRA, HLA-DRB1, HLA-DRB3, HLA-DRB4, HLA-DRB5, HLA-E, HLA-G, HLX, HMCN1, HMCN2, HMGB1, HOXA7, HOXD3, HPSE, HRG, HSD17B12, HSPB1, HSPD1, HSPG2, HSPH1, HTN1, HTR2A, HYAL1, IBSP, ICAM1, ICAM2, ICAM3, ICAM4, ICAM5, ICOS, ICOSLG, IDO1, IFNA2, IFNB1, IFNG, IFNL1, IFT74, IGDCC3, IGDCC4, IGF1, IGF2, IGFALS, IGFBP2, IGFBP7, IGSF11, IGSF21, IGSF5, IGSF9, IGSF9B, IHH, IL10, IL12A, IL12B, IL12RB1, IL15, IL18, IL1A, IL1B, IL1RAP, IL1RAPL1, IL1RN, IL2, IL20RB, IL21, IL23A, IL23R, IL2RA, IL2RG, IL32, IL36B, IL36R, IL4, IL4I1, IL4R, IL6, IL6ST, IL7, IL7R, ILDR2, ILK, INPPL1, IRAK1, IRF1, ISLR, ITCH, ITGA1, ITGA10, ITGA11, ITGA2, ITGA2B, ITGA3, ITGA4, ITGA5, ITGA6, ITGA7, ITGA8, ITGA9, ITGAD, ITGAE, ITGAL, ITGAM, ITGAV, ITGAX, ITGB1, ITGB1BP1, ITGB2, ITGB3, ITGB3BP, ITGB4, ITGB5, ITGB6, ITGB7, ITGB8, ITGBL1, ITPKB, IZUMO1, IZUMO1R, JAG1, JAG2, JAK1, JAK2, JAK3, JAM2, JAM3, JAML, JCAD, JUP, KANK1, KAT5, KDR, KIF14, KIF26B, KIFAP3, KIFC3, KIRREL1, KIRREL2, KIRREL3, KIT, KITLG, KLC1, KLF4, KLHL25, KLRC4-KLRK1, KLRK1, KNG1, KRT18, L1CAM, LAG3, LAMA1, LAMA2, LAMA3, LAMA4, LAMA5, LAMB1, LAMB2, LAMB3, LAMB4, LAMC1, LAMC2, LAMC3, LAPTM5, LAX1, LCK, LDB1, LEF1, LEP, LGALS1, LGALS2, LGALS3, LGALS3BP, LGALS4, LGALS7B, LGALS9, LGALS9B, LGALS9C, LIF, LILRB1, LILRB2, LILRB4, LIMCH1, LIMS1, LIMS2, LMLN, LMO7, LOXL3, LPP, LPXN, LRFN3, LRFN4, LRFN5, LRG1, LRP5, LRP6, LRRC32, LRRC4, LRRC4B, LRRC4C, LRRC7, LRRN2, LSAMP, LY6D, LY9, LYN, LYPD3, LYVE1, MACF1, MAD1L1, MAD2L2, MADCAM1, MAEA, MAG, MAGI1, MALT1, MAP2K5, MAP3K8, MAP4K4, MAPK14, MAPK7, MARCHF7, MBP, MCAM, MDGA1, MDK, MEGF10, MEGF11, MELTF, MERTK, METAP1, METTL3, MFAP4, MFGE8, MFSD2B, MIA3, MICALL2, MINK1, MIP, MKLN1, MMP12, MMP14, MMP2, MMP24, MMRN1, MMRN2, MOG, MPZ, MPZL2, MPZL3, MSLN, MSN, MTOR, MTSS1, MUC1, MUC16, MUC21, MUC4, MXRA8, MYADM, MYBPC1, MYBPC2, MYBPC3, MYBPH, MYF5, MYH10, MYH9, MYL12A, MYL9, MYO10, MYO1G, MYOC, MYOT, MYPN, NCAM1, NCAM2, NCAN, NCK1, NCK2, NCKAP1L, NDFIP1, NDNF, NECTIN1, NECTIN2, NECTIN3, NECTIN4, NEDD9, NEGR1, NEO1, NEXMIF, NEXN, NF1, NF2, NFASC, NFAT5, NFKBID, NFKBIZ, NID1, NID2, NINJ1, NINJ2, NKAP, NLGN1, NLGN2, NLGN3, NLGN4X, NLGN4Y, NLRP3, NME2, NOD2, NODAL, NOTCH1, NOTCH4, NPHP1, NPHP4, NPHS1, NPNT, NPTN, NR4A3, NRARP, NRCAM, NRP1, NRP2, NRXN1, NRXN2, NRXN3, NT5E, NTM, NTN1, NTN4, NTNG1, NTNG2, NUAK1, OLFM4, OLR1, OMD, OMG, ONECUT1, ONECUT2, OPA1, OPCML, OTOA, P2RY12, P4HB, PAG1, PAK4, PALLD, PARD3, PARD3B, PARVA, PARVB, PARVG, PAWR, PBRM1, PBXIP1, PCDH1, PCDH10, PCDH11X, PCDH11Y, PCDH12, PCDH15, PCDH17, PCDH18, PCDH19, PCDH20, PCDH7, PCDH8, PCDH9, PCDHA1, PCDHA10, PCDHA11, PCDHA12, PCDHA13, PCDHA2, PCDHA3, PCDHA4, PCDHA5, PCDHA6, PCDHA7, PCDHA8, PCDHA9, PCDHAC1, PCDHAC2, PCDHB1, PCDHB10, PCDHB11, PCDHB12, PCDHB13, PCDHB14, PCDHB15, PCDHB16, PCDHB2, PCDHB3, PCDHB4, PCDHB5, PCDHB6, PCDHB7, PCDHB8, PCDHB9, PCDHGA1, PCDHGA10, PCDHGA11, PCDHGA12, PCDHGA2, PCDHGA3, PCDHGA4, PCDHGA5, PCDHGA6, PCDHGA7, PCDHGA8, PCDHGA9, PCDHGB1, PCDHGB2, PCDHGB3, PCDHGB4, PCDHGB5, PCDHGB6, PCDHGB7, PCDHGC3, PCDHGC4, PCDHGC5, PCK1, PDCD1, PDCD1LG2, PDE3B, PDE5A, PDGFB, PDGFRA, PDIA2, PDIA3, PDLIM1, PDLIM5, PDPK1, PDPN, PDZD2, PEAK1, PEAR1, PECAM1, PELI1, PERP, PGM5, PHF10, PHLDB2, PIEZO1, PIK3CA, PIK3CB, PIK3CG, PIK3R1, PIK3R2, PIK3R6, PIP5K1A, PIP5K1C, PKD1, PKD1L1, PKHD1, PKN2, PKP1, PKP2, PKP3, PKP4, PLA2G2A, PLA2G2D, PLA2G2E, PLA2G2F, PLA2G5, PLAU, PLAUR, PLEK, PLEKHA2, PLEKHA7, PLEKHG4B, PLET1, PLG, PLPP3, PLXNA1, PLXNA2, PLXNA3, PLXNA4, PLXNB1, PLXNB2, PLXNB3, PLXNC1, PLXND1, PML, PNN, PNP, PODXL, PODXL2, POLDIP2, POPDC1, POSTN, PPARA, PPARD, PPFIA1, PPFIA2, PPFIBP1, PPIA, PPM1F, PPP1CA, PPP1CB, PPP1R12A, PPP3CA, PRDX2, PREX1, PRICKLE1, PRKAR1A, PRKCA, PRKCD, PRKCE, PRKCQ, PRKCZ, PRKD2, PRKG1, PRKX, PRLR, PRNP, PRPH2, PRSS2, PRTG, PSEN1, PSG11, PSG2, PSG5, PSTPIP1, PTAFR, PTEN, PTK2, PTK2B, PTK7, PTPN11, PTPN2, PTPN22, PTPN23, PTPN6, PTPRA, PTPRC, PTPRD, PTPRF, PTPRG, PTPRJ, PTPRK, PTPRM, PTPRO, PTPRR, PTPRS, PTPRT, PTPRU, PVR, PXDN, PXN, PYCARD, RAB10, RAB1A, RAC1, RAC2, RAC3, RADIL, RAG1, RAG2, RAP2B, RARA, RASA1, RASAL3, RASGRP1, RBPJ, RC3H1, RC3H2, RCC2, RDX, REG3A, RELA, RELL2, RELN, RET, RGCC, RGMB, RHOA, RHOB, RHOD, RHOH, RIC8A, RIN2, RIPK2, RIPOR2, RNASE10, RND1, RND3, ROBO1, ROBO2, ROBO3, ROBO4, ROCK1, ROCK2, ROM1, ROPN1B, RPS3, RPSA, RPSA2, RRAS, RREB1, RS1, RSU1, RUNX1, RUNX3, S100A10, S100A11, S100A8, S100A9, S100B, S1PR1, SAA1, SART1, SASH3, SCARF1, SCARF2, SCGB1A1, SCN1B, SCRIB, SDC4, SDK1, SDK2, SELE, SELENOK, SELL, SELP, SELPLG, SEMA3E, SEMA4D, SEMA5A, SEMA6A, SERPINB8, SERPINE1, SERPINE2, SERPINF2, SFRP1, SFRP2, SFTPD, SGCE, SH2B3, SHB, SHC1, SHH, SIGLEC1, SIGLEC10, SIGLEC11, SIGLEC12, SIGLEC14, SIGLEC16, SIGLEC5, SIGLEC6, SIGLEC7, SIGLEC8, SIGLEC9, SIPA1, SIRPA, SIRPB1, SIRPG, SKAP1, SLAMF1, SLAMF7, SLC23A2, SLC39A8, SLC4A2, SLC6A4, SLC7A1, SLC7A11, SLC9A1, SLITRK1, SLITRK2, SLITRK3, SLITRK5, SLK, SLURP1, SMAD3, SMAD6, SMAD7, SMARCA2, SMARCA4, SMARCB1, SMARCC1, SMARCC2, SMARCD1, SMARCD2, SMARCD3, SMARCE1, SNAI2, SNED1, SOCS1, SOCS5, SOCS6, SORBS1, SORBS3, SOX12, SOX13, SOX2, SOX4, SOX9, SPACA4, SPAM1, SPARCL1, SPECC1L, SPI1, SPINK5, SPINT2, SPN, SPOCK1, SPOCK2, SPON1, SPON2, SPP1, SPRY4, SPTA1, SRC, SRCIN1, SRF, SRGAP2, SRPX, SRPX2, SSPN, SSX2IP, ST3GAL4, ST6GAL1, STAB1, STAB2, STAT5B, STK10, STK4, STON1, STRC, STX3, STX4, STXBP1, STXBP3, STXBP6, SUSD5, SVEP1, SWAP70, SYK, SYMPK, TACSTD2, TAOK2, TARM1, TBCD, TBX21, TECTA, TEK, TENM1, TENM2, TENM3, TENM4, TESC, TESK1, TESK2, TESPA1, TFE3, TFRC, TGFB1, TGFB1I1, TGFB2, TGFBI, TGFBR2, TGM2, THBS1, THBS2, THBS3, THBS4, THEMIS2, THSD1, THY1, TIAM1, TIGIT, TIMM10B, TINAG, TIPE2, TJP1, TJP2, TJP3, TLN1, TLN2, TM9SF4, TMEM102, TMEM131L, TMEM47, TMEM8B, TMIGD1, TMIGD2, TMOD3, TMX1, TNC, TNF, TNFAIP6, TNFRSF12A, TNFRSF13C, TNFRSF14, TNFRSF18, TNFRSF21, TNFSF11, TNFSF13B, TNFSF14, TNFSF18, TNFSF4, TNFSF9, TNIP1, TNN, TNR, TNXB, TOR1A, TPBG, TPM1, TRAF6, TRIM29, TRIOBP, TRIP6, TRO, TROAP, TRPM7, TRPV4, TSC1, TSPAN32, TTYH1, TUBB1, TWSG1, TYK2, TYRO3, UBASH3B, UFL1, UMOD, UNC13D, UNC5D, UTRN, VAMP3, VAV1, VAV3, VCAM1, VCAN, VCL, VEGFA, VEZT, VIT, VMP1, VNN1, VPS33B, VSIG10, VSIG10L2, VSIG4, VSIR, VTCN1, VTN, VWA2, VWC2, VWF, WASHC2C, WDPCP, WHAMM, WNK1, WNT1, WNT10B, WNT3A, WNT4, WNT5A, WNT7B, XBP1, XCL1, XG, YES1, YTHDF2, ZAN, ZAP70, ZBTB1, ZBTB16, ZBTB7B, ZC3H12A, ZC3H8, ZDHHC2, ZDHHC21, ZFHX3, ZFP36L1, ZMIZ1, ZNF703, ZP3, ZP4, ZYX
